Gene lists read by software from the paper's tables and supplementary files (Rummagene). Names were converted to human gene symbols, whatever the organism studied; row order is not kept.

Genes (8): BSPRY, GORASP2, GRIP1, HTRA1, LNX2, PICK1, RADIL, TJP1
Column: pgen.1006803.s001.docx-0-Protein
Caption: spectrometry (MS), including the Golgi Reassembly Stacking Protein of 55 kDa (GRASP55) (Table in **S1 Table**)  Table showing the list of proteins identified by peptide pulldown and mass spectrometry.(DOCX)  Click here for additional data file

Paper: PMC5472279
